Source: Rummagene, which extracts columns of genes from supplementary tables. Genes are given as human symbols even where the study used another organism, and not in the table's order.

Genes (5): BAG6, C6orf47, CLIC1, GPANK1, MSH5
Column: v1.xml-Table_1-Dog

Paper: PMC8958177
